Paper: PMC6805653
Source: Rummagene, which extracts columns of genes from supplementary tables. Genes are given as human symbols even where the study used another organism, and not in the table's order.

Column: 12935_2019_Article_977.nxml--Symbol
Caption: The GEO database was used to identify 3 PCa-related microarray datasets (GSE45016, GSE55945 and GSE4660**2**)  PCa-related genesPTENCHEK2MXI1ARBRCA2MSR1ZFHX3KLF6MAD1L1CDH1
Genes (10): AR, BRCA2, CDH1, CHEK2, KLF6, MAD1L1, MSR1, MXI1, PTEN, ZFHX3
